Source: Rummagene, which extracts columns of genes from supplementary tables. Genes are given as human symbols even where the study used another organism, and not in the table's order.

Genes (7): AKT1, CASP3, MAPK3, TNF, JUN, BDNF, IL6
Column: CNS-31-e70581.nxml-TABLE_3-Active_ingredient

Paper: PMC12460929
